Paper: PMC6192539
Gene lists read by software from the paper's tables and supplementary files (Rummagene). Names were converted to human gene symbols, whatever the organism studied; row order is not kept.

Column: v1.xml-Table_1-Gene
Genes (22): CACNA1C CNTN4 CNTNAP2 FMR1 GABRB3 GRIN2A GRIN2B MBD5 MECP2 NLGN1 NLGN3 NLGN4X NRXN1 PTEN RELN SCN2A SHANK2 SHANK3 SYNGAP1 TSC1 TSC2 UBE3A
